Paper: PMC8067562
Gene lists read by software from the paper's tables and supplementary files (Rummagene). Names were converted to human gene symbols, whatever the organism studied; row order is not kept.

Column: molecules-26-02109.nxml--Abbreviation; molecules-26-02109.nxml--Compound
Caption: significantly higher in the stored than in the fresh LB sprouts (Table 2 and **Table 3**)  Qualitative and quantitative analysis of phenolics from the stored control and probiotic-rich sproutsCC1C2C3C4C5C6C7C8C9C10C11C12C13Sum
Genes (9): C6 C4A C7 C3 C9 C5 C2 SUPT20H C12orf57
